Gene lists read by software from the paper's tables and supplementary files (Rummagene). Names were converted to human gene symbols, whatever the organism studied; row order is not kept.

Genes (24): ERG, STIM1, SERPINF1, IL20RB, MYC, SIN3A, FLI1, XPR1, RPGRIP1, BACH2, RELCH, RREB1, KDM6A, ARHGAP18, PI4KA, KCTD5, MITF, JAK2, NCOA2, PTEN, ATP6V1C1, RAF1, ORAI1, NF1
Column: pone.0097280.s013.xlsx-Table_CIS_annotated-Unnamed_4
Caption: the list of 487 cancer genes annotated in the Sanger Institute's cancer gene census[52] (**Table S9**)  CIS annotations. (XLSX)  Click here for additional data file

Paper: PMC4020815
